Paper: PMC6411888
Source: Rummagene, which extracts columns of genes from supplementary tables. Genes are given as human symbols even where the study used another organism, and not in the table's order.

Column: 41598_2019_Article_40481.nxml--Marker
Caption: Pancreatic acinar cells can be identified immunocytochemically by chymotrypsin, amylase, carboxypeptidase A**1**  Transcription factors, intracellular markers and surface markers expressed in pancreatic acinar cells, duct cells and embryonic progenitorsCTRCKRT19CPA1AMY2APDX1SOX9SYCNRBPJLMIST1HNF1BPTF1ACA19.9PARM1GP2CD142RBPJMYC
Genes (16): AMY2A, BHLHA15, CPA1, CTRC, F3, GP2, HNF1B, KRT19, MYC, PARM1, PDX1, PTF1A, RBPJ, RBPJL, SOX9, SYCN
